Source: Rummagene, which extracts columns of genes from supplementary tables. Genes are given as human symbols even where the study used another organism, and not in the table's order.

Genes (10): CD8A CD38 CD24 CD19 IL7R CD5 CD27 CD14 CCR7 PTPRC
Column: ijms-26-06898.nxml-Table_A2-Monoclonal_Antibody

Paper: PMC12295370
